Paper: PMC12644600
Gene lists read by software from the paper's tables and supplementary files (Rummagene). Names were converted to human gene symbols, whatever the organism studied; row order is not kept.

Column: 41416_2025_3204_MOESM2_ESM.xlsx-S1-Table_S1_Targets_included_in_ALLseq_panel
Genes (20): CRLF2, DNMT3A, EP300, EZH2, FBXW7, FLT3, IDH1, IDH2, IL7R, JAK1, JAK2, JAK3, KRAS, NOTCH1, NRAS, PAX5, PIK3CA, PTPN11, SETD2, STAT5B

Column: 41416_2025_3204_MOESM2_ESM.xlsx-S1-Unnamed_1
Genes (17): AKT1, BCL11B, DNM2, EED, GATA3, IL2RB, KDM6A, LEF1, NF1, NT5C, PHF6, PTEN, PTPN2, STAG2, SUZ12, TET2, WT1

Column: 41416_2025_3204_MOESM2_ESM.xlsx-S1-Unnamed_2
Genes (28): ABL1, ABL2, CRLF2, CSF1R, EPOR, ETV6, FGFR1, FLT3, IL2RB, JAK2, KMT2A, LYN, MEF2D, MLLT10, MYBL1, NOTCH1, NTRK1, NTRK2, NTRK3, NUP214, PAX5, PDGFRA, PDGFRB, TAL1, TCF3, TSLP, TYK2, ZNF384

Column: 41416_2025_3204_MOESM2_ESM.xlsx-S1-Unnamed_3
Genes (5): CRLF2, LMO2, TAL1, TLX1, TLX3

Column: 41416_2025_3204_MOESM2_ESM.xlsx-S3-Unnamed_1
Genes (32): ABL1, CDKN2A, CDKN2B, CREBBP, CSF2RA, CTCF, ERG, ETV6, EZH2, FAT3, FHIT, IKZF1, IL3RA, JAK2, LEF1, MLLT3, MTAP, NOTCH1, NR3C1, NR3C2, NUP214, P2RY8, PAX5, PHF6, RAG2, RB1, RUNX1, SPRED1, TBL1XR1, TOX, TP53, VPREB1
